Paper: PMC9360443
Gene lists read by software from the paper's tables and supplementary files (Rummagene). Names were converted to human gene symbols, whatever the organism studied; row order is not kept.

Column: 41419_2022_5147_MOESM5_ESM.xlsx-SPECIFIC_LATS1_SMAC-Gene_name
Caption: conditions, while this number increased to 139 upon SMAC expression (Fig. 4D and table S**2**)  Supplemental table 2
Genes (93): ALMS1, AMY2B, APOC3, BIRC2, CCAR1, CCDC88A, CDC37, CEP70, CHD2, CHERP, CIRSR, CKAP5, CLK4, CMC2, CPSF1, CPSF2, CRIP2, DDX50, DMPK, DPM1, EMD, ERVMER34-1, FXR2, GLYR1, GPRC5A, HAX1, IPPK, JAK1, KIF11, KIF23, LATS1, LOXL4, MAP1B, MATR3, MAX, MLF2, MOB1A, MOB2, MYCBP, MYF6, MYH14, MYO1B, MYO1C, NOL9, NOP2, OGT, OTUD4, PCGF6, PDE1C, PHRF1, PLEC, PPIL4, PPM1B, PRPF31, PTPRQ, PTS, QPCTL, RALY, RBM10, RBM17, RBM6, RCN2, REST, RIF1, RING1, RIOK1, RTF2, SAP18, SELENOF, SF3B1, SF3B4, SF3B6, SFXN3, SLC25A10, SLTM, SLU7, SPIN1, SPIN3, SPTBN1, SRRM2, STK31, SUN2, SVIL, TAB1, TAB3, TAF12, TAF4, TET2, TRA2A, TRAF1, TRAF2, U2SURP, XIAP

Column: 41419_2022_5147_MOESM5_ESM.xlsx-SPECIFIC_LATS1_SMAC_1A-Gene_name
Caption: conditions, while this number increased to 139 upon SMAC expression (Fig. 4D and table S**2**)  Supplemental table 2
Genes (72): ADRM1, ALMS1, APEX1, BIRC2, BTAF1, CCAR1, CCDC88A, CDC37, CHERP, CKAP5, CMC2, CPSF1, CPSF2, DDX50, DMPK, DPM1, DSG1, E2F7, GLRX5, GLYR1, HAX1, HSPB1, JAK1, KPRP, LATS1, LMNA, LOXL4, MAP1B, MGP, MLF2, MOB1A, MTA2, MVP, MYF6, MYL1, MYO1B, NOL9, NOP58, OGT, OTUD4, PHF5A, PKP1, PLEC, PPIL4, PPM1B, PSMD8, RBM17, RBM6, RCN2, RIF1, RIOK1, SAP18, SF3B5, SF3B6, SFXN3, SLC25A10, SLTM, SRRM2, SUN2, SVIL, TAB1, TAB3, TAF12, TAF15, TECR, TET2, TIMM13, TRAF1, TRAF2, U2SURP, VDAC2, XIAP

Column: 41419_2022_5147_MOESM5_ESM.xlsx-DIF_LATS1_SMAC_VS_LATS1-Gene_name
Caption: conditions, while this number increased to 139 upon SMAC expression (Fig. 4D and table S**2**)  Supplemental table 2
Genes (84): ALMS1, AMY2B, BIRC2, CCAR1, CCDC88A, CEP70, CHD2, CHERP, CIRSR, CLK4, CMC2, CPSF1, CPSF2, CRIP2, DDX50, DMPK, ERVMER34-1, FXR2, GLYR1, HAX1, IPPK, JAK1, KIF11, KIF23, LOXL4, MAP1B, MATR3, MAX, MLF2, MOB2, MYCBP, MYF6, MYH14, MYO1B, MYO1C, NOL9, NOP2, OGT, OTUD4, PCGF6, PDE1C, PHRF1, PLEC, PPIL4, PRPF31, PTS, QPCTL, RALY, RBM10, RBM17, RBM6, RCN2, REST, RIF1, RING1, RIOK1, RTF2, SAP18, SELENOF, SF3B1, SF3B4, SF3B6, SFXN3, SLC25A10, SLTM, SLU7, SPIN1, SPIN3, SPTBN1, SRRM1, SRRM2, STK31, SUN2, SVIL, TAB1, TAB3, TAF12, TAF4, TET2, TRA2A, TRAF1, TRAF2, U2SURP, XIAP

Column: 41419_2022_5147_MOESM5_ESM.xlsx-DIF_LATS1_SMAC_1A_VS_LATS1_SMAC-Gene_name
Caption: conditions, while this number increased to 139 upon SMAC expression (Fig. 4D and table S**2**)  Supplemental table 2
Genes (17): ADRM1, APEX1, APOC3, BIRC2, BTAF1, DSG1, FXR2, HAX1, KPRP, MLF2, NOP58, PKP1, SF3B5, TIMM13, TRAF2, VDAC2, XIAP

Column: 41419_2022_5147_MOESM4_ESM.xlsx-LFQ_INTENSITIES-Gene_names
Caption: transiently transfected with a GFP-tagged SMAC and either a wild-type or a kinase-dead FLAG-tagged LATS**1**  Supplemental table 1
Genes (1824): AAAS, AAMP, AAR2, AARS1, AASDHPPT, AASS, ABCB7, ABCD3, ABCE1, ABCF1, ABCF2, ACADM, ACAT1, ACAT2, ACBD3, ACIN1, ACLY, ACO2, ACOT7, ACP1, ACSL3, ACTBL2, ACTN1, ACTN4, ACTR2, ACTR3, ADH5, ADI1, ADISSP, ADRM1, ADSL, ADSS2, AFDN, AFG3L2, AGK, AGL, AGPS, AHCY, AHSA1, AIFM1, AIMP1, AIMP2, AIP, AK1, AK2, AKAP12, AKAP8, AKAP8L, AKR1A1, ALDH18A1, ALDH1B1, ALDH3A2, ALDH7A1, ALDH9A1, ALDOA, ALYREF, AMFR, AMOT, ANAPC7, ANKHD1, ANKRD13A, ANKRD17, ANKZF1, ANP32A, ANP32B, ANP32E, ANXA5, AP1B1, AP1G1, AP1M1, AP2B1, AP3B1, AP3D1, AP3M1, AP3S1, APEX1, API5, APOC3, APOOL, APPL1, APRT, ARCN1, ARF4, ARF5, ARFGAP1, ARHGDIA, ARL1, ARL2, ARL3, ARL6IP4, ARL6IP5, ARL6IP6, ARL8B, ARMC6, ARPC1B, ARPC2, ARPC3, ARPC5, ART4, ASCC3, ASF1A, ASNS, ASPH, ATAD1, ATAD3A, ATAD3B, ATG3, ATIC, ATP12A, ATP1A1, ATP1B3, ATP2A2, ATP2C1, ATP5F1A, ATP5F1B, ATP5F1C, ATP5IF1, ATP5ME, ATP5MG, ATP5MK, ATP5PB, ATP5PD, ATP5PF, ATP5PO, ATP6AP1, ATP6AP2, ATP6V0D1, ATP6V1A, ATP6V1B2, ATP6V1H, ATP7A, ATXN10, ATXN2, ATXN2L, AUP1, AURKB, BAG2, BAG6, BANF1, BAX, BCAP31, BCAS2, BCCIP, BCKDHA, BCLAF1, BIRC2, BIRC6, BLM, BLVRA, BLVRB, BPNT1, BRAT1, BRCC3, BRIX1, BSG, BTF3, BTN3A1, BUB3, BYSL, BZW1, BZW2, C19orf53, C1QBP, C1orf35, C8orf33, CA2, CACYBP, CAD, CALD1, CALR, CALU, CAND1, CAND2, CANX, CAP1, CAPRIN1, CAPZA1, CAPZB, CARHSP1, CARM1, CARS1, CAT, CBR1, CBS, CBX3, CCAR2, CCDC124, CCDC47, CCDC6, CCDC90B, CCT2, CCT3, CCT4, CCT5, CCT6A, CCT6B, CCT7, CCT8, CD2BP2, CD99, CDC123, CDC23, CDC27, CDC37, CDC42EP1, CDC45, CDC5L, CDC7, CDIPT, CDK1, CDK2, CDK4, CDK5, CDK9, CDKN2A, CDV3, CEP170, CEPT1, CERS2, CETN2, CFAP20, CFL1, CFL2, CHCHD3, CHCHD6, CHD4, CHERP, CHMP2B, CHMP4B, CHMP5, CHORDC1, CHTOP, CIAO1, CIAO2B, CIAPIN1, CIP2A, CIRBP, CISD1, CKAP2, CKAP4, CKAP5, CKB, CKS1B, CKS2, CLASP2, CLIC1, CLIC4, CLINT1, CLN6, CLNS1A, CLPB, CLPP, CLPTM1, CLPX, CLTA, CLTB, CLTC, CLUH, CMC1, CMPK1, CNDP2, CNIH4, CNN3, CNOT1, CNP, CNPY2, COA3, COG4, COL14A1, COLGALT1, COPA, COPB1, COPB2, COPE, COPG1, COPG2, COPS2, COPS3, COPS4, COPS5, COPS6, COPS7B, COPS8, COPZ1, COQ5, COQ8A, CORO1C, COX15, COX4I1, COX5A, COX5B, COX6C, COX7A2, COXFA4, CPNE1, CPNE3, CPSF6, CPSF7, CPT1A, CPVL, CRKL, CRYZ, CS, CSDE1, CSE1L, CSNK2A2, CSNK2B, CSRP2, CTBP2, CTNND1, CTPS1, CTSD, CTTN, CUL1, CUL4B, CUL5, CUTA, CYB5R1, CYB5R3, CYC1, DAD1, DAZAP1, DBN1, DBNL, DBT, DCAF1, DCAF7, DCAF8, DCAKD, DCD, DCHS1, DCTN2, DCTPP1, DCUN1D5, DCXR, DDB1, DDI2, DDOST, DDRGK1, DDX1, DDX17, DDX19A, DDX20, DDX21, DDX23, DDX41, DDX46, DDX5, DDX6, DECR1, DEK, DENR, DERL1, DERL2, DFFA, DHCR24, DHCR7, DHRS7, DHRS7B, DHX15, DHX30, DHX36, DHX9, DIABLO, DICER1, DIS3, DLAT, DLD, DLGAP3, DLST, DMAC2, DMPK, DNAAF5, DNAJA1, DNAJA2, DNAJA3, DNAJA4, DNAJB1, DNAJB11, DNAJB12, DNAJB6, DNAJC10, DNAJC11, DNAJC19, DNAJC7, DNAJC8, DNAJC9, DNM1L, DNMT1, DNPH1, DOCK2, DOCK7, DPM1, DPM3, DRAP1, DRG1, DSC1, DSG2, DSP, DSTN, DTD1, DTYMK, DUT, DYNC1H1, DYNC1I2, DYNC1LI1, DYNLL1, DYNLRB1, DYNLT1, EARS2, EBNA1BP2, EBP, ECD, ECH1, ECHDC1, ECHS1, ECT2L, EDC3, EDC4, EDF1, EEF1B2, EEF1D, EEF1G, EEF2, EFHD1, EFTUD2, EHD1, EHD4, EIF2A, EIF2B1, EIF2B2, EIF2B3, EIF2D, EIF2S1, EIF2S2, EIF3A, EIF3B, EIF3D, EIF3E, EIF3F, EIF3G, EIF3I, EIF3K, EIF3L, EIF3M, EIF4A1, EIF4A2, EIF4A3, EIF4B, EIF4E, EIF4E2, EIF4G1, EIF4G2, EIF4H, EIF5, EIF5B, EIF6, ELAC2, ELAVL1, ELFN2, ELOB, ELOC, ELOVL1, ELP1, EMC1, EMC2, EMC7, EMD, EMG1, ENAH, ENO1, ENTR1, ENY2, EPB41L2, EPRS1, ERAL1, ERGIC3, ERH, ERLIN1, ERLIN2, ERP29, ERP44, ESD, ESYT1, ESYT2, ETAA1, ETF1, ETFA, ETFB, EVPL, EWSR1, EXOC1, EXOC2, EXOC4, EXOC8, EXOSC10, EXOSC2, EXOSC3, EXOSC4, EXOSC6, EXOSC9, EZR, F10, FAF1, FAF2, FAM120A, FAM162A, FAM50A, FANCD2, FANCI, FAR1, FARP2, FARSA, FARSB, FASN, FASTKD5, FAU, FBL, FBXO21, FBXO22, FBXO31, FDFT1, FDPS, FECH, FEN1, FH, FHL1, FHL3, FKBP3, FKBP4, FKBP5, FKBP8, FLG2, FLII, FLNA, FLNB, FLVCR1, FMR1, FOXP1, FRMD6, FSCN1, FUBP1, FUBP3, FUS, FXR1, G3BP1, G3BP2, G6PD, GADD45GIP1, GAK, GALK1, GANAB, GAPDH, GAPVD1, GART, GATD3, GBF1, GCDH, GCLM, GCN1, GDI2, GEMIN2, GEMIN4, GEMIN5, GEMIN6, GET3, GET4, GFM1, GFPT1, GGCX, GGT7, GHITM, GIGYF2, GIPC1, GLA, GLMN, GLO1, GLOD4, GLRX3, GLRX5, GLUL, GMNN, GMPS, GNAI3, GNAS, GNG12, GNL3, GOLGA2, GOLGA4, GOLT1B, GOSR1, GOT2, GPAT4, GPATCH4, GPBP1, GPHN, GPI, GPN1, GPN3, GPRASP2, GPS1, GRB2, GRHPR, GRPEL1, GRSF1, GRWD1, GSE1, GSN, GSTK1, GSTO1, GSTP1, GTF2E2, GTF2I, GTF3C5, GTPBP1, GTPBP4, GYS1, H1-0, H1-10, H1-2, H2BC26, H4C1, HACD2, HACD3, HADH, HADHA, HADHB, HAT1, HAUS1, HAUS6, HAUS7, HAX1, HBS1L, HCCS, HCFC1, HDAC1, HDAC2, HDAC6, HDDC2, HDGF, HDGFL2, HDHD5, HDLBP, HEATR1, HEATR3, HEBP2, HECTD1, HELLS, HIGD1A, HINT1, HK1, HK2, HLA-A, HLA-B, HLA-C, HM13, HMGB2, HMGB3, HMGCS1, HMGN1, HMGN2, HMOX2, HNRNPA0, HNRNPA2B1, HNRNPA3, HNRNPAB, HNRNPD, HNRNPDL, HNRNPF, HNRNPH1, HNRNPH2, HNRNPH3, HNRNPK, HNRNPL, HNRNPM, HNRNPU, HNRNPUL1, HPRT1, HRNR, HSD17B10, HSD17B11, HSD17B12, HSD17B4, HSDL1, HSP90AA1, HSP90B1, HSPA1A, HSPA4, HSPA4L, HSPA5, HSPA6, HSPA8, HSPA9, HSPB1, HSPBP1, HSPD1, HSPE1, HSPH1, HTATSF1, HUWE1, HYOU1, HYPK, IARS1, IDH1, IDH2, IDH3A, IDH3B, IDH3G, IDI1, IFT74, IGBP1, IGF2BP1, IGF2BP2, IGF2BP3, IGF2R, IK, IL15RA, ILF2, ILF3, ILKAP, IMMT, IMPA1, IMPDH2, IPO11, IPO13, IPO4, IPO5, IPO7, IPO8, IPO9, IQGAP1, IQSEC1, IRAK1, IRS4, ISCA2, ISOC1, IST1, ITLN2, ITPA, ITPKC, JAGN1, JPT1, KARS1, KATNAL2, KCNV2, KCTD12, KHSRP, KIF11, KIF2A, KIF4A, KIF5B, KIFAP3, KIFBP, KIFC2, KLC1, KPNA1, KPNA2, KPNA3, KPNA4, KPNB1, KRT1, KRT10, KRT2, KRT5, KRT6A, KRT6B, KRT6C, KRT9, KTN1, LAMP1, LAMTOR1, LAMTOR2, LAMTOR5, LANCL1, LAP3, LARP1, LARP4, LARP4B, LARS1, LARS2, LATS1, LBR, LDHA, LDHB, LETM1, LMAN1, LMNA, LMNB1, LMNB2, LONP1, LPCAT1, LRPAP1, LRPPRC, LRRC47, LRRC59, LRRFIP1, LSM1, LSM12, LSM14A, LSM14B, LSM3, LSM6, LSR, LTA4H, LTV1, LUC7L2, LUC7L3, LYAR, LYPLA1, LYRM7, MACF1, MAD2L1, MAGED1, MAGED2, MAGT1, MAP4, MAP7D3, MAPK1, MAPK1IP1L, MAPK3, MAPRE1, MAPRE2, MARCKS, MARCKSL1, MAT2A, MATR3, MBNL1, MCCC2, MCM2, MCM3, MCM4, MCM5, MCM6, MCM7, MCMBP, MCTS1, MCU, MDH1, MDH2, MDN1, ME2, MED12, MED23, METAP2, MGME1, MGST3, MICOS13, MIF, MKNK1, MKRN2, MKRN3, MLF1, MLF2, MLLT11, MMGT1, MMS19, MOB3C, MON2, MPC2, MPI, MPP2, MRE11, MRFAP1, MRI1, MRPL1, MRPL11, MRPL13, MRPL14, MRPL15, MRPL19, MRPL3, MRPL37, MRPL4, MRPL45, MRPL46, MRPL48, MRPL49, MRPL52, MRPS14, MRPS18B, MRPS2, MRPS22, MRPS23, MRPS25, MRPS27, MRPS28, MRPS31, MRPS34, MRPS5, MRPS7, MRTO4, MSH2, MSN, MT-ATP6, MT-CO2, MTAP, MTCH1, MTCH2, MTDH, MTFR1, MTHFD1, MTHFD1L, MTHFD2, MTHFD2L, MTOR, MTPN, MTX1, MTX2, MYBBP1A, MYCBP, MYDGF, MYG1, MYH10, MYH9, MYL6, MYO1B, NAA10, NAA15, NAA38, NAA50, NACA, NAE1, NANS, NAP1L1, NAP1L4, NAPA, NARS1, NASP, NAT10, NCAPD2, NCAPD3, NCAPG, NCAPG2, NCAPH, NCAPH2, NCBP1, NCDN, NCLN, NDC1, NDUFA10, NDUFA11, NDUFA12, NDUFA2, NDUFA3, NDUFA6, NDUFA8, NDUFA9, NDUFAF2, NDUFAF3, NDUFAF4, NDUFB1, NDUFB10, NDUFB3, NDUFB4, NDUFB5, NDUFS1, NDUFS2, NDUFS3, NDUFS5, NDUFS6, NDUFS7, NDUFS8, NDUFV1, NEMF, NHERF1, NIPSNAP1, NIPSNAP2, NKRF, NMD3, NME1, NMT1, NNT, NOB1, NOC4L, NOL9, NOLC1, NOM1, NONO, NOP2, NOP58, NOSIP, NOX1, NPEPPS, NPLOC4, NPM1, NPM3, NSDHL, NSF, NSFL1C, NSUN2, NT5DC1, NT5DC2, NTMT1, NTPCR, NUBP2, NUBPL, NUCKS1, NUCLEOLIN, NUDC, NUDT21, NUDT5, NUF2, NUFIP2, NUP107, NUP133, NUP153, NUP155, NUP205, NUP210, NUP50, NUP93, NUTF2, OAT, OBI1, OCIAD1, OGT, OLA1, OPA1, OTUB1, OTUD4, OXA1L, OXSR1, P4HB, PA2G4, PABPC4, PABPN1, PAFAH1B1, PAFAH1B2, PAFAH1B3, PAICS, PANK4, PAPSS1, PARK7, PARL, PARP1, PCBP1, PCMT1, PCNA, PCNP, PDAP1, PDCD10, PDCD11, PDCD5, PDCD6, PDCD6IP, PDHA1, PDHB, PDIA3, PDIA4, PDIA6, PDLIM1, PDLIM5, PDS5A, PEBP1, PEF1, PELO, PEX1, PEX11B, PEX14, PEX3, PFAS, PFDN1, PFDN2, PFDN4, PFDN5, PFDN6, PFKL, PFKM, PFN1, PFN2, PGAM5, PGD, PGK1, PGM1, PGM2, PGM3, PGRMC1, PGRMC2, PHB1, PHB2, PHF6, PHGDH, PHPT1, PIH1D1, PIK3R4, PIN1, PIN4, PISD, PITPNB, PJA1, PJA2, PKM, PLA2G4A, PLIN3, PLRG1, PLS3, PMPCB, PNN, PNO1, PNP, PNPLA8, POLDIP2, POLDIP3, POLE4, POLQ, POLR1C, POLR2E, POLR2H, POR, PPA1, PPA2, PPAT, PPIA, PPIB, PPID, PPIL1, PPIL4, PPM1F, PPM1G, PPP1CA, PPP1CB, PPP1CC, PPP1R12A, PPP1R14B, PPP1R7, PPP2R1A, PPP2R1B, PPP2R2A, PPP4C, PPP5C, PPP6C, PPP6R1, PPP6R2, PPP6R3, PQBP1, PRDX1, PRDX2, PRDX3, PRDX4, PRDX5, PRDX6, PREB, PRKAR1A, PRKAR2A, PRKCSH, PRKDC, PRKRA, PRMT1, PRMT3, PRMT5, PRMT8, PRPF19, PRPF4, PRPF40A, PRPF6, PRPF8, PRPS2, PRRC2A, PRRC2C, PSAT1, PSIP1, PSMA1, PSMA2, PSMA3, PSMA4, PSMA5, PSMA6, PSMB1, PSMB2, PSMB4, PSMB5, PSMB6, PSMC1, PSMC2, PSMC3, PSMC4, PSMC5, PSMC6, PSMD1, PSMD11, PSMD12, PSMD13, PSMD14, PSMD2, PSMD3, PSMD4, PSMD6, PSMD7, PSMD8, PSMD9, PSME3, PSME3IP1, PSMF1, PSMG1, PSPC1, PSPH, PTBP1, PTCD3, PTDSS1, PTDSS2, PTGES2, PTGES3, PTK6, PTMA, PTMS, PTPMT1, PTPN1, PTPRF, PTRH2, PUF60, PUM1, PWP1, PYCR1, PYCR2, PYCR3, PYGB, PYGL, PYM1, QDPR, QKI, QRICH1, R3HDM1, RAB10, RAB13, RAB14, RAB18, RAB1A, RAB1B, RAB21, RAB2A, RAB35, RAB4A, RAB5C, RAB5IF, RAB6A, RAB7A, RAB8A, RABGGTB, RABL3, RACK1, RAD17, RAD23B, RADX, RALA, RALY, RAN, RANBP1, RANBP3, RANGAP1, RAP1B, RARS1, RARS2, RAVER1, RBBP7, RBM10, RBM14, RBM25, RBM26, RBM27, RBM3, RBM39, RBM8A, RBX1, RCC1, RCC2, RCN1, RCN2, RDH11, RDX, RECQL, RFC2, RFC3, RFC4, RFC5, RHBDF1, RHOA, RHOG, RINL, RLIM, RNF126, RNF14, RNF185, RNF20, RNF40, RNF5, RNGTT, RNH1, RNPEP, RNPS1, RO60, RPA1, RPA2, RPA3, RPAP3, RPL10, RPL10A, RPL11, RPL12, RPL13, RPL13A, RPL14, RPL15, RPL17, RPL18, RPL18A, RPL19, RPL21, RPL22, RPL23, RPL23A, RPL24, RPL26L1, RPL27, RPL27A, RPL28, RPL29, RPL3, RPL30, RPL31, RPL32, RPL34, RPL35, RPL35A, RPL36, RPL36A, RPL36AL, RPL37, RPL37A, RPL38, RPL4, RPL5, RPL6, RPL7, RPL7A, RPL8, RPL9, RPLP1, RPLP2, RPN1, RPN2, RPS11, RPS12, RPS13, RPS14, RPS15, RPS15A, RPS16, RPS18, RPS19, RPS2, RPS20, RPS21, RPS23, RPS24, RPS25, RPS27, RPS27L, RPS28, RPS29, RPS3, RPS3A, RPS5, RPS6, RPS7, RPS8, RPS9, RRAS2, RRBP1, RRM1, RRM2, RRP1, RRP12, RRP15, RRP1B, RSL1D1, RSRC2, RSU1, RTCB, RTN4, RTRAF, RUFY1, RUVBL1, RUVBL2, S100A11, SAAL1, SACK1D, SACM1L, SAE1, SAFB, SAMD4B, SAMHD1, SAMM50, SAP18, SART3, SBDS, SCAMP1, SCAMP3, SCAMP4, SCD, SCFD1, SCO2, SCP2, SCRIB, SCRN1, SDF2L1, SDF4, SDHA, SDHB, SEC11A, SEC13, SEC16A, SEC22B, SEC23A, SEC23IP, SEC24C, SEC31A, SEC61B, SEC63, SELENOK, SENP5, SERBP1, SERF2, SERPINH1, SET, SETDB1, SF1, SF3A1, SF3A2, SF3A3, SF3B1, SF3B2, SF3B3, SF3B4, SF3B5, SF3B6, SFPQ, SFXN1, SFXN2, SFXN3, SFXN4, SGTA, SH3BGRL3, SH3GL1, SHMT2, SHROOM3, SIGLEC1, SIN3A, SIRT5, SKIC3, SKIC8, SKP1, SLC16A1, SLC1A5, SLC25A1, SLC25A10, SLC25A11, SLC25A12, SLC25A13, SLC25A15, SLC25A19, SLC25A21, SLC25A22, SLC25A24, SLC25A29, SLC25A3, SLC25A4, SLC25A5, SLC25A6, SLC27A4, SLC2A1, SLC30A9, SLC35B2, SLC35E1, SLC38A2, SLC39A7, SLC3A2, SLC4A1AP, SLC7A1, SLC7A5, SLIRP, SLK, SMARCA5, SMC1A, SMC2, SMC3, SMC4, SMN1, SMPD4, SMU1, SNAP23, SNAP29, SNAPIN, SND1, SNRNP200, SNRNP70, SNRPA1, SNRPB2, SNRPC, SNRPD1, SNRPD2, SNRPD3, SNRPE, SNRPF, SNU13, SNW1, SNX12, SNX2, SNX29, SNX3, SNX5, SNX6, SOD1, SON, SPART, SPC24, SPCS1, SPCS2, SPCS3, SPDL1, SPIN1, SPINDOC, SPNS1, SPTAN1, SPTBN1, SPTLC1, SQSTM1, SRGAP3, SRI, SRM, SRP14, SRP19, SRP54, SRP68, SRP72, SRP9, SRPK1, SRPRA, SRPRB, SRRM1, SRRM2, SRRT, SRSF1, SRSF11, SRSF5, SRSF6, SRSF7, SRSF9, SSB, SSBP1, SSNA1, SSR1, SSR3, SSR4, SSRP1, SSX2, STAT1, STAU1, STIP1, STMN1, STMN2, STOML2, STRAP, STT3A, STT3B, STUB1, STX12, STX17, STX18, STX4, SUB1, SUCLA2, SUCLG1, SUCLG2, SUGT1, SUMO1, SUMO2, SUPT16H, SUPT5H, SURF4, SYAP1, SYNCRIP, SYNJ2BP, TAF15, TAF6L, TAF9, TAGLN2, TALDO1, TAMM41, TARDBP, TARS1, TARS2, TBC1D15, TBCA, TBL2, TCAF1, TCEA1, TCEAL4, TCERG1, TCF25, TCOF1, TCP1, TECR, TELO2, TFAM, TFB2M, TFG, TFRC, THEM6, THOC3, THOP1, THRAP3, TIA1, TIAL1, TIMCC, TIMM13, TIMM17A, TIMM17B, TIMM21, TIMM29, TIMM44, TIMM50, TIMM8A, TIMM9, TIMMDC1, TKT, TLN1, TM9SF2, TM9SF3, TMA16, TMA7, TMCO1, TMED1, TMED10, TMED2, TMED3, TMED9, TMEM109, TMEM126B, TMEM160, TMEM161A, TMEM165, TMEM201, TMEM263, TMEM33, TMEM41B, TMEM70, TMPO, TMSB10, TMUB1, TMX1, TMX2, TMX3, TNKS2, TNPO1, TNPO3, TOMM20, TOMM22, TOMM34, TOMM40, TOMM5, TOMM6, TOMM70, TOP1, TOR1AIP1, TP53, TP53BP2, TPD52, TPD52L2, TPGS2, TPI1, TPM1, TPM3, TPM4, TPP1, TPR, TPT1, TRA2B, TRABD, TRAF2, TRAFD1, TRAM1, TRAP1, TRAPPC3, TRIM17, TRIM28, TRIP13, TRIR, TRMT1, TRMT112, TRMT1L, TSLIG3A, TSLIG3B, TSN, TSR1, TTC1, TTC27, TTC4, TTI1, TTK, TTLL12, TUBA1C, TUBAL3, TUBB, TUBB2A, TUBB2B, TUBB4A, TUBB4B, TUBB6, TUBGCP2, TUFM, TXLNA, TXN, TXNDC12, TXNDC17, TXNL1, TYMS, U2AF1, U2AF2, U2SURP, UAP1, UBA1, UBA2, UBA3, UBA6, UBAC2, UBAP2L, UBE2C, UBE2I, UBE2L3, UBE2M, UBE2O, UBE2T, UBE2Z, UBE3C, UBL4A, UBR2, UBR4, UBR5, UBTF, UBXN1, UBXN7, UCHL1, UCHL3, UCHL5, UCK2, UFD1, UFM1, UGDH, UGGT1, UMPS, UNC45A, UPF1, UPF3B, UQCR10, UQCRB, UQCRC1, UQCRC2, UQCRQ, USO1, USP10, USP15, USP30, USP39, USP5, USP9X, VAMP3, VAMP7, VAPA, VAPB, VARS1, VAT1, VBP1, VCL, VCP, VDAC1, VDAC2, VDAC3, VIM, VPS29, VPS35, VPS4A, VTA1, VTI1B, WARS1, WDR1, WDR18, WDR26, WDR5, WDR6, WDR77, XIAP, XPO1, XPO5, XPO7, XPOT, XRCC5, XRCC6, XRN2, YAP1, YARS1, YBX1, YBX3, YIF1A, YIPF5, YME1L1, YTHDF2, YWHAB, YWHAE, YWHAG, YWHAH, YWHAQ, YWHAZ, ZC3H11A, ZC3H15, ZC3H18, ZC3HAV1, ZC3HAV1L, ZMPSTE24, ZNF207, ZNF460, ZNF598, ZNF703, ZW10, ZYX

Column: 41419_2022_5147_MOESM4_ESM.xlsx-SPECIFIC_SMAC-Gene_names
Caption: transiently transfected with a GFP-tagged SMAC and either a wild-type or a kinase-dead FLAG-tagged LATS**1**  Supplemental table 1
Genes (354): AAAS, AAR2, ABCB7, ABCD3, ACSL3, AFG3L2, AGK, AKAP12, AKAP8, AKAP8L, ALDH3A2, AMFR, ANAPC7, ANKRD13A, APOOL, APPL1, ARL1, ARL6IP6, ARMC6, ASCC3, ATAD1, ATAD3B, ATP12A, ATP1A1, ATP2A2, ATP2C1, ATP5F1C, ATP5MG, ATP5MK, ATP6V0D1, ATP6V1H, AUP1, AURKB, BAG2, BIRC2, BIRC6, CAD, CAND2, CCDC47, CCDC90B, CDC27, CDC42EP1, CDIPT, CDK5, CDK9, CEP170, CEPT1, CHCHD3, CHCHD6, CIAO2B, CIP2A, CISD1, CLN6, CLPB, CLPTM1, CLPX, CNIH4, CNOT1, CNP, COA3, COPG2, COPS7B, COQ5, COQ8A, COX15, COXFA4, CPT1A, CYC1, DCAF1, DCAF8, DCAKD, DERL1, DHCR24, DHCR7, DHRS7B, DIABLO, DMAC2, DNAAF5, DNAJA1, DNAJA2, DNAJA3, DNAJB11, DNAJB12, DNAJB6, DNAJC11, DOCK2, DPM1, DSG2, EARS2, ECD, EMD, ENTR1, ERLIN1, ERLIN2, ESYT2, ETAA1, EXOC2, FAF2, FANCD2, FANCI, FAR1, FASTKD5, FKBP8, FLVCR1, GAK, GCDH, GCN1, GEMIN4, GEMIN5, GGCX, GGT7, GLMN, GMNN, GNAI3, GNG12, GOLGA2, GOLT1B, GPAT4, GPN3, GPRASP2, GSE1, HACD3, HAUS6, HAUS7, HAX1, HEATR1, HEATR3, HECTD1, HIGD1A, HLA-A, HLA-B, HLA-C, HNRNPH2, HSD17B11, HSD17B12, HSPB1, IDH3G, IFT74, IL15RA, IMMT, IPO4, IPO7, IPO8, IPO9, IQSEC1, IRAK1, IRS4, KCNV2, LBR, LPCAT1, MAD2L1, MAGED1, MAGED2, MCU, MDN1, MED12, MGST3, MICOS13, MKRN3, MLF1, MLF2, MLLT11, MMS19, MON2, MRFAP1, MTCH1, MTCH2, MTFR1, MTOR, MTX1, NCDN, NCLN, NDUFA11, NDUFA3, NDUFA9, NDUFAF3, NDUFB10, NDUFS2, NDUFS8, NKRF, NNT, NOB1, NOL9, NTPCR, NUBP2, NUP107, NUP133, NUP205, NUP93, OBI1, OPA1, OXA1L, PANK4, PARL, PELO, PEX1, PEX3, PGAM5, PIK3R4, PJA1, PJA2, PLRG1, POLR2H, PPID, PPM1G, PPP2R1B, PPP6C, PPP6R1, PPP6R2, PPP6R3, PREB, PRKAR1A, PRKDC, PTDSS2, PTGES2, PTPMT1, PTPN1, PTPRF, PYCR3, RAB5IF, RABL3, RARS2, RCN2, RDH11, RECQL, RFC5, RLIM, RNF126, RNF185, RNF5, RNGTT, RPS27, RPS27L, RUFY1, SAAL1, SACK1D, SAMM50, SCAMP4, SCD, SCFD1, SCO2, SCRIB, SDF2L1, SDF4, SEC16A, SFXN2, SFXN4, SKIC3, SLC16A1, SLC25A1, SLC25A10, SLC25A11, SLC25A12, SLC25A13, SLC25A15, SLC25A19, SLC25A21, SLC25A22, SLC25A24, SLC25A29, SLC25A3, SLC25A4, SLC25A5, SLC25A6, SLC27A4, SLC2A1, SLC30A9, SLC35B2, SLC35E1, SLC38A2, SLC39A7, SLC3A2, SMPD4, SNRPA1, SON, SPCS1, SPNS1, SPTLC1, SQSTM1, SRP19, SRPRB, SSR3, SSR4, STAT1, STX17, STX18, SURF4, TAMM41, TARS2, TBC1D15, TCAF1, TCF25, TECR, TELO2, TFB2M, THEM6, TIMM17A, TIMM17B, TIMM21, TIMM29, TIMM50, TIMMDC1, TM9SF3, TMCO1, TMED1, TMEM165, TMEM201, TMEM33, TMEM41B, TMEM70, TMX2, TMX3, TNKS2, TNPO3, TOMM22, TOMM40, TOMM5, TP53BP2, TRABD, TRAF2, TRIP13, TTC27, TTI1, TTK, TUBA1C, TUBB, TUBB2A, TUBB2B, TUBB4B, TUBB6, TUBGCP2, UBAC2, UBE3C, UBR2, UBR4, UBR5, UNC45A, UQCRC2, UQCRQ, USP15, VAMP7, VPS4A, VTI1B, WDR6, XIAP, XPO1, XPO5, XPO7, XPOT, YIF1A, YIPF5, YME1L1, ZNF460, ZW10

Column: 41419_2022_5147_MOESM4_ESM.xlsx-SPECIFIC_SMAC_LATS1WT-Gene_names
Caption: transiently transfected with a GFP-tagged SMAC and either a wild-type or a kinase-dead FLAG-tagged LATS**1**  Supplemental table 1
Genes (360): AAR2, AASS, ABCB7, ACSL3, AFG3L2, AGK, AKAP8, AKAP8L, ALDH3A2, AMFR, ANAPC7, ANKRD13A, APOOL, APPL1, ARFGAP1, ARL1, ARL6IP6, ARMC6, ATAD1, ATAD3B, ATG3, ATP12A, ATP1A1, ATP2A2, ATP5MG, ATP5MK, ATP6V1H, AUP1, AURKB, BAG2, BIRC2, BIRC6, BSG, CAD, CAND2, CCDC47, CCDC90B, CDC27, CDC42EP1, CDC45, CDIPT, CDK9, CEP170, CEPT1, CERS2, CHCHD3, CHCHD6, CIAO2B, CIP2A, CISD1, CLN6, CLPB, CLPTM1, CLPX, CNIH4, CNOT1, COA3, COPG2, COQ5, COQ8A, COXFA4, CPNE1, DBN1, DCAF1, DCAF7, DCAF8, DCAKD, DCUN1D5, DDX20, DERL1, DERL2, DHCR24, DHCR7, DHRS7B, DIABLO, DMAC2, DMPK, DNAAF5, DNAJA1, DNAJA2, DNAJA3, DNAJB11, DNAJB12, DNAJB6, DNAJC10, DNAJC11, DOCK2, DPM1, DSG2, EARS2, ECD, EIF2D, ELOVL1, EMD, ENAH, ENTR1, ERLIN1, ERLIN2, ESYT2, ETAA1, EXOC1, FAF2, FANCD2, FANCI, FAR1, FASTKD5, FDFT1, FKBP8, GAK, GCDH, GCN1, GEMIN4, GGCX, GGT7, GMNN, GNAS, GNG12, GOLGA2, GOLT1B, GOSR1, GPAT4, GPN3, GPRASP2, GSE1, HACD3, HAUS6, HAUS7, HAX1, HEATR1, HEATR3, HECTD1, HIGD1A, HLA-A, HLA-B, HLA-C, HM13, HSD17B11, HSD17B12, HSPB1, IFT74, IGF2R, IL15RA, IMMT, IPO4, IPO7, IPO8, IPO9, IQSEC1, IRAK1, IRS4, ISCA2, ITPKC, KCNV2, LAMP1, LATS1, LBR, LPCAT1, LSM14B, MAD2L1, MAGED1, MAGED2, MAP7D3, MCU, MDN1, MED12, MED23, MGST3, MICOS13, MKNK1, MLF1, MLF2, MMS19, MON2, MRFAP1, MRPS27, MTCH1, MTCH2, MTFR1, MTOR, MTX1, MYO1B, NCDN, NDUFA11, NDUFA2, NDUFA3, NDUFA9, NDUFAF3, NDUFB10, NDUFB4, NDUFS2, NDUFS8, NMD3, NNT, NOB1, NOM1, NUBP2, NUF2, NUP107, NUP133, NUP205, NUP93, OBI1, OPA1, OXA1L, PANK4, PARL, PELO, PEX1, PEX11B, PEX3, PGAM5, PHB2, PJA1, PJA2, POLE4, POLR2H, PPM1G, PPP2R1B, PPP6C, PPP6R1, PPP6R2, PPP6R3, PREB, PRKAR1A, PRKDC, PRMT3, PTGES2, PTPMT1, PTPN1, PYCR3, RAB13, RAB5IF, RABL3, RARS2, RCN2, RDH11, RFC5, RLIM, RNF126, RNF185, RNF5, RNGTT, RPLP1, RPS27, RRP1, RUFY1, SAAL1, SAMM50, SCAMP4, SCD, SCFD1, SCO2, SCRIB, SDF4, SEC11A, SEC16A, SEC24C, SFXN2, SFXN4, SKIC3, SLC16A1, SLC25A1, SLC25A10, SLC25A11, SLC25A12, SLC25A13, SLC25A15, SLC25A21, SLC25A22, SLC25A29, SLC25A3, SLC25A5, SLC25A6, SLC27A4, SLC2A1, SLC30A9, SLC35B2, SLC35E1, SLC39A7, SLC3A2, SLC7A1, SMPD4, SNRPA1, SON, SPNS1, SPTLC1, SQSTM1, SRPRB, SSR3, SSR4, STX18, STX4, SURF4, TAMM41, TARS2, TBC1D15, TCAF1, TCF25, TECR, TELO2, TFB2M, THEM6, TIMM17A, TIMM17B, TIMM21, TIMM29, TIMM50, TIMMDC1, TM9SF3, TMCO1, TMED1, TMEM165, TMEM201, TMEM33, TMEM41B, TMUB1, TMX3, TNKS2, TNPO1, TNPO3, TOMM22, TOMM40, TOMM5, TOMM6, TRABD, TRAF2, TRAM1, TTC27, TTI1, TTK, TUBB, TUBB2B, TUBB4B, TUBB6, TUBGCP2, UBAC2, UBE3C, UBR2, UBR4, UBR5, UFD1, UNC45A, UQCRC2, UQCRQ, USP15, VAMP7, VDAC2, VPS4A, VTI1B, WDR6, XIAP, XPO1, XPO5, XPO7, XPOT, YAP1, YIF1A, YIPF5, YME1L1, ZW10

Column: 41419_2022_5147_MOESM4_ESM.xlsx-SPECIFIC_SMAC_LATS1KD-Gene_names
Caption: transiently transfected with a GFP-tagged SMAC and either a wild-type or a kinase-dead FLAG-tagged LATS**1**  Supplemental table 1
Genes (346): AAR2, ABCB7, ACSL3, AGK, AK1, AKAP8, AKAP8L, ALDH3A2, AMFR, ANAPC7, ANKRD13A, APOOL, APPL1, ARL1, ARL6IP6, ATAD1, ATAD3B, ATG3, ATP12A, ATP1A1, ATP2A2, ATP2C1, ATP5MG, ATP5MK, ATP6AP2, ATP6V0D1, ATP6V1H, AUP1, BAG2, BIRC2, BIRC6, BRCC3, CAD, CAND2, CCDC90B, CDC27, CDC42EP1, CDC45, CDIPT, CDK9, CEP170, CEPT1, CERS2, CHCHD6, CIAO2B, CIP2A, CLN6, CLPB, CLPX, CNIH4, CNOT1, CNP, COA3, COPG2, COQ5, COQ8A, COXFA4, CPT1A, DBN1, DCAF1, DCAF8, DCAKD, DERL1, DERL2, DHCR24, DHCR7, DHRS7B, DIABLO, DMAC2, DMPK, DNAAF5, DNAJA1, DNAJA2, DNAJA3, DNAJB11, DNAJB12, DNAJB6, DNAJC11, DOCK2, DPM1, DSG2, EARS2, ECD, EIF4E2, EMD, ENAH, ENTR1, ERLIN1, ERLIN2, ESYT2, ETAA1, EXOC1, FAF2, FANCD2, FANCI, FAR1, FASTKD5, FBXO31, FDFT1, FKBP8, FLVCR1, GAK, GCDH, GCN1, GEMIN4, GEMIN5, GGCX, GGT7, GLMN, GNAI3, GNAS, GNG12, GOLGA2, GOLGA4, GOLT1B, GOSR1, GPAT4, GPN3, GPRASP2, GSE1, HACD3, HAUS6, HAUS7, HAX1, HEATR1, HEATR3, HECTD1, HIGD1A, HLA-A, HLA-B, HLA-C, HSD17B11, HSD17B12, HSPB1, IDH3G, IFT74, IGF2R, IL15RA, IMMT, IPO13, IPO4, IPO7, IPO8, IPO9, IQSEC1, IRAK1, IRS4, ITPKC, LAMP1, LATS1, LBR, LPCAT1, LSM14B, MAD2L1, MAGED1, MAGED2, MAP7D3, MCU, MDN1, MED12, MGME1, MGST3, MICOS13, MLF1, MLF2, MMS19, MON2, MRFAP1, MTCH1, MTCH2, MTFR1, MTOR, MTX1, NCAPD3, NCDN, NDUFA11, NDUFA3, NDUFA9, NDUFAF3, NDUFB10, NDUFS2, NDUFS8, NNT, NOB1, NOL9, NOM1, NT5DC2, NTPCR, NUF2, NUP107, NUP133, NUP205, NUP93, OBI1, OPA1, OXA1L, PANK4, PARL, PELO, PEX1, PEX11B, PEX3, PGAM5, PJA1, PJA2, POLE4, PPID, PPM1G, PPP2R1B, PPP6C, PPP6R1, PPP6R2, PPP6R3, PREB, PRKAR1A, PRKDC, PTGES2, PTPMT1, PTPN1, PTPRF, PYCR3, RAB5IF, RABL3, RARS2, RCN2, RDH11, RFC5, RLIM, RNF126, RNF185, RNF5, RNGTT, RPS27, RPS27L, RRP1, RUFY1, SAAL1, SACK1D, SAMM50, SCAMP4, SCD, SCFD1, SCO2, SCRIB, SDF4, SEC11A, SEC16A, SELENOK, SFXN2, SFXN4, SKIC3, SLC16A1, SLC25A1, SLC25A10, SLC25A11, SLC25A12, SLC25A13, SLC25A15, SLC25A21, SLC25A22, SLC25A24, SLC25A29, SLC25A3, SLC25A4, SLC25A5, SLC25A6, SLC27A4, SLC2A1, SLC30A9, SLC35B2, SLC35E1, SLC39A7, SLC3A2, SMPD4, SNRPA1, SPNS1, SPTLC1, SQSTM1, SRPRB, SSR3, SSR4, STAT1, STX18, SURF4, TAF6L, TAMM41, TARS2, TBC1D15, TCAF1, TCEAL4, TCF25, TECR, TELO2, TFB2M, THEM6, TIMM17A, TIMM17B, TIMM21, TIMM29, TIMM50, TIMMDC1, TM9SF3, TMCO1, TMED1, TMEM126B, TMEM165, TMEM201, TMEM33, TMEM41B, TMX3, TNKS2, TNPO3, TOMM22, TOMM40, TOMM5, TP53BP2, TRABD, TRAF2, TRIP13, TTC27, TTI1, TTK, TUBB, TUBB4B, TUBB6, TUBGCP2, UBAC2, UBE3C, UBR2, UBR5, UNC45A, UQCRC2, UQCRQ, USP15, VAMP7, VPS4A, VTI1B, WDR6, XIAP, XPO1, XPO7, XPOT, YIF1A, YIPF5, YME1L1, ZW10

Column: 41419_2022_5147_MOESM4_ESM.xlsx-DIF_SMAC_LATS1WT_VS_SMAC-Gene_names
Caption: transiently transfected with a GFP-tagged SMAC and either a wild-type or a kinase-dead FLAG-tagged LATS**1**  Supplemental table 1
Genes (24): ASCC3, ATP2C1, BIRC2, BIRC6, CDK5, COPS7B, DMPK, DNAJC10, EXOC1, HNRNPH2, LATS1, MAP7D3, MLLT11, MYO1B, NUF2, PLRG1, SLC25A19, TOMM22, TOMM40, TOMM5, TOMM6, TRAF2, XIAP, YAP1

Column: 41419_2022_5147_MOESM4_ESM.xlsx-DIF_SMAC_LATS1KD_VS_SMAC-Gene_names
Caption: transiently transfected with a GFP-tagged SMAC and either a wild-type or a kinase-dead FLAG-tagged LATS**1**  Supplemental table 1
Genes (19): ASCC3, BIRC2, CDK5, DBN1, DMPK, EIF4E2, EXOC1, GOLGA4, HSD17B11, IPO13, LATS1, MLLT11, NCAPD3, POLE4, SLC25A19, TMX2, TMX3, TRAF2, XIAP
